Paper: PMC5334139
Source: Rummagene, which extracts columns of genes from supplementary tables. Genes are given as human symbols even where the study used another organism, and not in the table's order.

Column: v1.xml-Table_1-Unnamed_0
Genes (21): TNFSF10, HBEGF, IL7, VEGFA, CXCL5, CCL5, FGF1, EGF, CXCL1, CCL4, IL4, IL11, HGF, CCL2, CXCL12, IL2, TNF, IL6, IL10, CXCL2, IL18
